Gene lists read by software from the paper's tables and supplementary files (Rummagene). Names were converted to human gene symbols, whatever the organism studied; row order is not kept.

Genes (6): CD4, THY1, HLA-DRB1, NCAM1, KRT8, CD163
Column: mmc1.pdf-0-Unnamed_2; mmc1.pdf-1-Unnamed_2

Genes (70): DACH2, AMACR, VIM, MUC1, CD4, ANXA2, CD163, INA, EGFR, SHANK3, PGK1, AR, LUM, DLX1, CD44, CDK2, AZGP1, FGB, PTEN, CHEK1, FOSB, TH, COL3A1, FOXA1, DLX5, CD274, CD81, HOXB13, KRT5, DACH1, CD68, FANCD2, CDH1, ARF1, CD8A, TF, ERG, MBD1, LMNB2, MAPK8IP1, ADAM10, CD9, NOTCH1, BRD4, FAP, CXCR4, EPCAM, BGN, NRXN1, CEACAM8, CDX2, ARRB2, MAP2, NCR3LG1, NFKB1, EZH2, FOLH1, CD27, KRT14, MAOA, CD63, NKX3-1, DAD1, PTPRC, VAX2, CLDN3, FASN, NLGN1, FOXP3, KRT8
Column: mmc2.xlsx-Master_List-Protein_ID

Paper: PMC11379676
